Paper: PMC3364980
Source: Rummagene, which extracts columns of genes from supplementary tables. Genes are given as human symbols even where the study used another organism, and not in the table's order.

Column: pone.0038149.s007.xls-Sheet1-Unnamed_0
Caption: & **Table S3**  IFN signaling reactomes hCMEC D3 vs. hpBECs. (XLS)  Click here for additional data file
Genes (67): ADAR ATL1 B2M CAMK2B CAMK2D CAMK2G CD44 EGR1 GBP1 GBP2 GBP3 GBP4 HLA-DMB HLA-DOA HLA-DPA1 HLA-DPB1 HLA-E HLA-F HLA-G ICAM1 IFI27 IFI30 IFI35 IFI6 IFIT1 IFIT2 IFIT3 IFITM1 IFNAR1 IFNB1 IFNGR1 IFNGR2 IP6K2 IRF1 IRF2 IRF3 IRF5 IRF6 IRF7 IRF9 ISG15 ISG20 JAK1 JAK2 MX1 MX2 NCAM1 OAS1 OAS2 OAS3 OASL PIAS1 PML PRKCD PSMB8 PTPN1 PTPN11 PTPN2 PTPN6 RNASEL SOCS3 SP100 STAT1 SUMO1 TYK2 VCAM1 XAF1

Column: pone.0038149.s009.xls-supl_table_common_genes_up-Unnamed_1
Caption: **Table S5**  BECs + HA, genes in hCMEC D3 and hpBECs. (XLS)  Click here for additional data file
Genes (162): ABCC10 ABCG2 ABHD17C ABI3BP ADAMTS18 ADGRF5 AHRR ANGPTL4 ANKRD50 ANPEP ANTXR1 APOBEC3G APOL3 ARIH2 ARMCX1 ASRGL1 BDNF BIRC3 C1orf115 CABLES1 CBR3 CCDC69 CD47 CD55 CD58 CITED2 CMPK2 CNKSR3 COX7A1 CREBRF CSRP1 CSTB CTSS CXCL10 CXCL11 CYP26B1 DCP2 DTX3L EDIL3 EFNA1 EMP3 EPS8 FAS FAT1 FRY FUCA1 GCOM1 GIMAP5 GMFG GPRC5B GXYLT1 HDAC9 HERC6 HPSE ICAM1 IFI27 IFI6 IFIH1 IFIT1 IFIT3 IFIT5 IGFBP3 IL32 IRF1 ISG15 ITGBL1 ITPRIP JAG1 JUP KCTD12 KDM1A KLF6 KLHL6 LAMP2 LAPTM5 LGALS3 LHFPL2 LRRC8C MALL MCAM MEDAG MPZL2 MSX1 MX1 MYADM MYLK NARF NEGR1 NETO2 NFKBIA NFKBIZ NID2 NT5E NUAK1 OAS1 OAS3 OPTN PAPLN PARP9 PDE4B PDE4DIP PDIA5 PHF10 PHF11 PLA2G4C PLPP1 PLPP3 PMP22 PODXL PTGER4 QPCT RASGRP3 RFK RGS20 RIGI RIN2 RRAGC RSAD2 SAMD9L SAT1 SCARB2 SELE SERBP1 SLC12A2 SLC17A5 SLC2A6 SLC41A2 SLC7A1 SOCS3 SOD2 SORBS2 SOX17 SPSB1 ST3GAL1 STAT1 STING1 SULT1E1 SYNJ2 TAP1 TAPBP TEK TM4SF18 TMEM140 TMEM171 TMSB15A TNFAIP3 TNFRSF10D TNFRSF14 TNFSF10 TNIP1 TNS3 TRAF3IP2 TRIB2 TRIM25 TRPV2 TYRP1 UACA UAP1L1 UGCG VCAM1 VWA5A XAF1
